Paper: PMC10894295 (part 2 of 2)
Source: Rummagene, which extracts columns of genes from supplementary tables. Genes are given as human symbols even where the study used another organism, and not in the table's order.

Column: 41598_2024_55189_MOESM4_ESM.xlsx-Sheet1-ST_Up
Genes (1121): SPDYE10 SART1 GOLGA2 GARIN1B SMIM29 ADHFE1 TYK2 MZB1 CGA MT-ND4 HEXIM1 TRADD NIPAL3 LGALS13 CORO6 DPEP2NB RILP NOXO1 PRRC2C DDX60 CSNK1E TMEM106A ST3GAL3 APOC1 PRSS8 GJB3 MAN2C1 C11orf68 ATXN2L FBP1 TRIM22 TGFBR3L ARSD WDR13 NFKB2 UCN IRAG1 TCF25 BAG6 CHCHD10 ZC2HC1C ZNF354B AGAP6 TRIM73 TRPV6 CCL27 BTG1 CASP4 GPR137 NUCB2 HPN ATF1 ZNF554 ADM KRCC1 KYNU TUB ZNF12 SEZ6 SOCS3 SERPINE2 APOL1 FBLN1 LGALS14 THEM5 ADAP1 JUND FAM174C ACVRL1 PARP9 DACT2 HAGH CHAC1 MAFF OAS2 LRIF1 COG1 STX1B PET100 CD59 TREX1 LENG1 TMED9 LBHD1 FURIN ERAP2 OAF ADAM19 BOLA1 CGB8 IFI30 STX10 RMC1 RTEL1 TMEM265 PRSS41 CERS3 RECQL5 PPP6R2 CNTFR NKX6-2 ZBTB17 NPIPB15 KRT18 TLCD5 NPR1 MT-ATP8 CRELD2 EGFL7 GABRR2 FAM43A PHETA1 BCL2 FICD FAM133B ERBB2 OLAH CNTD1 LIPN SAXO3 CCK CSHL1 SCAND1 PDZD2 NOTCH2NLC GH2 PHYHIPL ANO1 CLK1 TFF1 IFITM1 RGPD1 FANCA ENTPD1 NCMAP EPS8L2 PRPF8 SERPINB2 TICAM2 LEMD1 C1QTNF1 SH3BP2 ATP6V0C SLC6A2 IKBKB TSPAN10 ATP6V0B TMEM134 IRF9 SMIM9 CREBRF ISG15 PTPN21 TINCR TMEM208 TBC1D30 VGLL3 NDUFA3 H2AJ MMP11 IL22RA2 C12orf57 OCEL1 PGCKA1 MORN3 ACY1 SLC25A35 SIK3 PRLR COPE GJB4 OGFOD3 ACBD4 H4C8 H2AC8 FAM193B PSG1 EGLN2 SMAD6 ANTXR2 AKAP19 CTSD SPATA9 CCNO NDST2 CGB1 TMEM238 STRA6 EIF4EBP3 CCAR1 H1-2 TRIM56 ADAMTS6 H2AC6 LDLR PDXK KIAA1671 DDIT3 HES2 SAA2 MUC20 PPM1N CPZ ASAH1 METRNL MMD ASPSCR1 SERPINB8 S100A7 GLRX PGPEP1 ALOX5AP TMEM247 KHK NFE2 EDF1 TACC2 HES1 CCDC33 PILRB RHOBTB3 PLEKHH1 PAPPA CDK11A GAST TRAPPC6A YIF1A H2AC25 CHRNE MT-CYB ICA1 LCE5A FER1L5 DYSF ITM2B DUSP28 PIK3C2B DDRGK1 GFER TWIST1 EME1 FBLN5 B3GALT4 TMEM140 MT-CO2 ZNF653 CXCR5 COL27A1 FKBP2 ADGRV1 LRP11 ESR2 EPS8L1 SORBS1 CDC42EP1 ERVV-2 FIBCD1 RASA4 SLC6A19 RETREG1 MAGIX USP43 RELB FOLR3 ZNF552 APOBEC2 CXCL1 HM13 RELL2 ERVV-1 BTN2A1 GBGT1 RENBP SLC6A3 C10orf90 VAMP2 RIPOR2 CYBA ANKRD9 EVA1A CBLB ENDOU DLL4 H2BC11 DDT CSH1 RYR1 IFIT3 LVRN NTF4 CD200 CSF3R ODAPH SLC6A4 FMNL1 GPR146 DNAJC4 SCYL1 UPK1B PLCXD2 FAM167A CSF1R UBALD1 MGAT1 CLMB BPGM KIF3A SPDYC SLC26A1 RNASEK ZFYVE27 BANP LOXL1 ANGPT2 BASP1 CLCF1 INAFM1 TMPRSS3 HS3ST1 CLIP2 MAFK ATXN2 BACE2 SLC4A2 SLC39A13 GALNT2 CPS1 C9 TXNDC11 SARM1 FAM47E DAPK1 FLT1 CRYAB CTU2 SPSB3 WASHC1 MYLIP XG IFI27 SLC25A25 IL2RB KAZALD1 RABAC1 PTAFR IRF7 DAGLB CFAP44 CGB7 SIPA1 MLPH PHYHIP ELL ABHD17C DHRS2 RAB4B GH1 WNT3A GABRR1 PGAP6 YIPF6 THSD4 NCCRP1 STK40 ALPL PLA2G2F SLC30A2 MORN4 TLE2 IFIT1 WIPI1 MLXIPL CGREF1 CSGALNACT1 LENG9 LY6G6C PSG5 LTBP3 ZC3H6 IER5L RYBP ZNF28 CYP8B1 WDR45 MC1R ELMOD2 CSRP1 CAMK2N1 BGN BUD23 IGSF5 RAPGEF3 ZNF75A CYP19A1 ARID4A TMEM150A SAA1 IFIT2 YAF2 INPPL1 PLA2G4C CTSA MAST4 THBS3 TINAGL1 TMEM179B ALPP NLRC5 SYNPO2L ZNF524 KIAA1614 MKNK2 H2BC5 LOC114841035 H2BC8 FAM107B FAM131A ATG4D RAB11FIP5 PSCA ZNF837 LIFR ZFAND2B TM4SF1 TLCD1 AKAP9 MAFG CD99L2 INPP5E CEP85 MYO1A TRAPPC14 PIM3 GREM2 TRIM25 MBLAC1 HSH2D TSSC4 CCDC174 LY6K ZNF703 SEC62 TIMP2 PHF1 EML2 ATG16L2 PXDC1 CAMTA2 HSD17B1 FAM3B C2orf72 TMEM139 CCDC91 LETM2 FIS1 TMED3 SLC26A6 COMTD1 VSIR IGDCC4 SAMD10 PAQR7 DGKI C2CD3 WDR53 PDLIM2 ASS1 ALDH3B2 FXYD5 ZNF76 IER2 ACE2 FADS3 KISS1 TUSC3 ESAM ITGB3 ARHGEF9 GNPTG BCAP29 QSOX1 OASL LAGE3 FDX1 ZNF292 MT-ND6 SPON2 TENM1 EXTL1 CISH AKR1A1 RBBP6 PLIN4 CNPY2 INPP5D SLC9A1 PAM16 NPIPB3 GLDN ZNF268 DPEP2 RNF123 TTYH1 LRRTM1 SAT1 PTPRR PARP6 SLC5A10 IFNL1 PODXL2 GNGT1 ZNF423 SBF1 NFKBIZ TGFB1 EHD1 ABCC3 ATF3 FSTL3 NSG1 ATG9B SYNGR3 WNK2 EFS GOLT1A YPEL4 BOLA2B PSG6 FRY GDPD5 KATNBL1 NOS3 GLA ITPRIP GSTA4 UNC13D DENND2D GPRC5C ARHGEF16 TMC3 TMEM74B PSG9 ADAMTS20 GLUL ARNT2 NMRK2 PCED1A DPM3 ETFB SMARCA4 ZACN DOCK11 INHBA MAFA NIBAN2 DUSP5 NOTCH2NLR ZNF778 LRRC69 PNPLA2 TP53INP2 C3orf62 TNFSF12 MAP1LC3B MFSD12 IFT20 HSBP1L1 KLHL24 SREK1IP1 SSH3 CLNK CBFA2T3 CORIN LAIR1 CEACAM5 B9D2 PTGFRN RAP1GAP ZNF432 CKMT1A MFSD2A GFPT2 STK17A MAN1C1 PCDH11X LY6D PSG3 PPP1R15A HSD11B2 EPAS1 SCNN1D SMIM47 HOPX HTRA4 LNPEP CIRSR POSTN FMC1 GPR108 ST3GAL4 VTN PIPOX PMFBP1 SRRM2 MT1F SGSM2 C8G SPIRE2 ZNF480 BAZ2B GRN CLTB KRT81 HECTD4 RANGRF PLPP5 ZNF513 TMCO4 PLIN5 GRB7 SDC1 ANGPTL4 GABARAPL1 SCIN LIMS3 CFAP251 N4BP3 ABTB1 JUNB PRSS27 CRISPLD1 RRBP1 NLRP10 SLC15A3 TAC3 MX1 IL20RB CCL5 CYB5D2 BDNF PCDH12 KIF17 ZNF701 CDK5RAP3 MT-ATP6 SURF1 ZP3 MARCHF4 ZNF91 STYXL2 DTNB SYDE1 GPANK1 GDPD1 H2AC19 METTL25B RHOBTB1 BTD TBC1D10A TMEM229B MCUR1 RASA4B MUCL1 MISP3 MT1X S100A9 MT-ND1 ANKRD13D BICDL1 IFIH1 ANG TBX3 DNMT3A NTN1 YPEL3 ACOT1 TRMT44 ZNF587 DUSP4 KCTD13 SLC10A3 ECI1 REEP5 KIAA1549L MFAP2 PIK3AP1 SEC11C MME IFNL3 ZBED1 TCHHL1 FXYD3 SEPTIN3 CST6 AP5B1 BICRA MGST2 IGFL3 SMIM5 ECH1 LRRC37A3 CHODL ITIH4 UBR4 NT5DC3 SPATA13 GSTA3 ALG9 MAL PURA CSF2RB RASSF5 SLC38A3 CKMT1B PCK2 CST1 ADCY7 EBI3 MT-ND2 KAZN NCF4 TRIM55 POLRMT MT-ND5 MCOLN1 ZSWIM4 GDF15 HSPB1 IL27 RCN1 IFITM2 H4C14 USF2 SSR4 GLMP SLC16A3 GADD45B UBALD2 HINT2 INSR ANKRD12 HTRA1 NT5E ZBTB47 H2BC4 RNFT2 COG3 CALHM2 CLIC3 GPT2 TMEM80 CRTC2 SLC16A4 CREB3L4 CATSPERZ TTPA TNFRSF1B PKN1 ZNF419 POLB CDK5RAP2 LRG1 EXOC3L4 CLMN HACD1 SIL1 IFI35 PGAP3 MT-ND3 PDE4D DYNC2I1 HOMER3 FST AGA SON LBP PAEP CSH2 ACP5 SLC5A2 AIFM2 NOL3 TLCD2 BMP1 SLC11A1 DENND2B SPCS3 FAM25A PSG7 NRDE2 MIB2 GOLGB1 KLF4 IL16 DERL3 MYBPH H2BC21 MT1E SUMF2 SLC16A5 SPRYD7 OBSL1 MFAP5 TLE5 ADM2 REEP3 CXXC1 RNASEH2C PKIG SOD3 ZNF18 RAB17 TK2 RSAD2 SMAD7 PLXNA3 NICOL1 NDUFA13 UGT1A7 FCSK ELF3 LAIR2 ATG2A NOSIP ADPRH OAS1 TMED7-TICAM2 EVA1B ATRAID COLQ TTR MOCOS PGF DENND4B SCNN1B NXF1 TFPI2 MYH6 HSPB7 ATP2B3 NPIPB2 ALDH16A1 CMKLR2 CEACAM8 ERVW-1 SMIM22 PSG8 FGF21 SFXN5 SERPINE1 ABCB1 ARHGEF10L SGPP2 SAMD4B COMT NPIPB12 SDF2L1 CARD14 BLACAT1 S100P CDKN1A CARD16 MLLT6 ENG PORCN CD44 JRK ST3GAL1 WNT9B PRELP DEAF1 ZFAND2A MRC2 MAPK10 LENG8 FAAH MROH6 SH3TC2 MESD SLC12A8 RXRB DNPH1 ISG20 ELMOD3 RNF25 DLX4 MX2 TMEM40 GJB7 GPC3 ABLIM2 EFR3B KCNE5 RNF223 PMF1-BGLAP IL11RA C5AR1 CSRNP1 CLIP4 CXXC5 PSG4 MMP15 MRNIP STBD1 FUT1 REC8 TECR MAPRE3 SLC66A1 TMC6 SOWAHD HLF ADGRG6 USP20 PRKCZ PNPLA3 PSG11 UCK2 ERV3-1 LEP WBP2 TENT5A BBC3 HOOK2 CCDC68 BATF SUSD2 TNS4 HPSE CGB3 RABEP2 TFPI CYP11A1 H2AC17 FBRS MBD6 CDNF ELK1 LIMS4 APBA3 NBPF19 SKIC2 ASB2 ZNF688 ZNHIT2 ZNF487 FANCD2OS INHA P4HTM KRTCAP2 TGM2 PGC GADD45G IER5 OCIAD2 TREM1 OXLD1 USE1 ABHD8 LRRC32 DENND10 MMP12 MNMIP1 MANF ATP13A2 DNAH11 FHIP2B DUSP1 SLC2A11 MMP23B NT5DC4 CRCT1 YJU2B GM2A SLC7A5 NMB GOLGA4 ZNF652 WNT7A GBA1 PRKCE SCX IGIP C1orf115 ERBB3 STAT5A HS3ST3B1 CEBPB CRYBG2 CUL9 GABPB2 FRAT1 SPDYE8 ACADVL UNC5CL CGB2 CHSY1 MTMR10 MT-ND4L CLIC5 APOL4 KRT86 YIPF2 SYT12 H3C14 H2BC12 OTUD3 SLC38A11 REPS2 PLAAT5 PRR9 LHB DIO2 MICALL2 NCF1 PPIB CFB SYT17 LRRC51 SPHK1 MAOA ADAM12 PTS KNOP1 UBXN6 SLC22A4 SEMA3B SLC24A2 HDAC5 SVEP1 LRP8 MT2A AFF1 RHOV STX11 MT1G TTC21A TPRA1 DAB2 PSG2 FAM229A DDTL RORA NEURL1 CYP2C18 RASIP1 CAPN8 AAK1 CD55 SBSN SRCIN1 ATG13 GSDMD SCCPDH PHF11 CUZD1 ID3 ENDOV MYDGF STEAP4 PDCD1LG2 DDIT4 IFNL2 TMBIM6 FDPS GPNMB IRS2 CBX7 SCARB2 FASTK KRT16 TCHH PCDH1 CGB5 ZSCAN4 OTOF STAT5B MTNR1B PHKG1 SH2D5 DNAJC1 MT1H OTOGL PAPPA2 FKBP11 MZF1 KCNJ2 PLAC1 DHRS7B CD63 CSF2RA ITFG1 CCDC183 KCNA7 SERPING1 ADAMTSL1 STAT4 ATXN7L1 IFI27L1 GCAT KMO TNFAIP2 VAMP5 GAL3ST4 MAP1S PRRG2 MIDN MRGPRE ZDHHC1 DLGAP1 C4A HSD3B1 CRIP2 CD164 SMPDL3B INSL4 LNX1 HSPB8 TREML2 ACSS1 NAPRT

Column: 41598_2024_55189_MOESM8_ESM.xlsx-TSC-Closest_gene
Genes (1114): ANXA3 KIFC3 CTSB SHC1 MPV17L2 TINAGL1 METTL21C PRPF18 TINCR TTC7B SLC35C1 GMEB1 SLC1A3 CRISPLD2 EHD1 CCDC12 SMARCC1 ZNF750 KDM4C GRAMD2A UBE2I TRAM2 DDA1 LRTM1 HNRNPU RAI14 MED15 NEK6 ADAM8 FOXI3 SIN3B DGKZ DNAJB6 LRCH1 TRIB1 SMURF1 RTN4 C1orf21 MRPL35 STPG4 NIBAN2 ARHGEF2 CLMP RANBP3L TRAPPC3 HMGN4 ARHGAP21 BCL2L13 SCAPER GM2A GLDC HMGA1 NCOA7 MYO9B TMEM94 SBNO2 TEAD1 SNX18 CYRIB PTDSS2 MELK NFKBIA MAN2A1 GPR87 DRAM1 RREB1 HERPUD1 DIDO1 KPNA6 RAB11A TEX44 LIFR TMEM191C DLGAP4 MCHR1 BCAR1 TJP2 NABP1 SPATA31G1 TFDP2 SH2D4A NIM1K USP10 MTMR2 EPHB4 TLK1 ZNF292 ECHDC3 SYNJ2 DENND10 ADAM9 KCTD20 PDLIM1 ATF7IP2 HEXIM2 NKIRAS2 ZNF655 ATIC PLB1 LGALS8 MYO18A TPCN1 DCAKD SENP8 BAIAP2 DEDD2 VAV2 PRPH2 NCOA3 SLC2A14 SNX29 SDC4 SGPP1 KIAA0232 RHOBTB2 VPS37B NLRP7 LSM4 MCCC2 KANK1 MAPKBP1 CCSER2 NR2F6 HSD17B1 CCND3 ESRRG SUSD2 ACSF2 ZNF398 HSPA4 GPR37L1 LASP1 PRR5-ARHGAP8 LDB1 CNN3 ASGR1 SNX6 UBE2G1 SYT8 PEF1 ST6GALNAC2 SLC44A2 TUBB2A ZBTB2 TGIF1 PI4KB TSPAN14 ENSA ADGRG1 PLEKHO2 RALBP1 PPP1CB PTP4A2 MRTFA SLC19A3 TPK1 LAMA1 RETREG1 GCNT2 TRIM33 MGLL FLVCR2 TFDP1 BCAR3 CDKN1A GAPDH MGAT1 PTPA BRI3 SRSF3 S100A16 CEP295NL JADE1 KLF6 NET1 PDGFB RNF19B LATS2 GRHL2 TEAD3 CREB3L1 PTK2 NEDD4 AAK1 TGM2 WASF2 FOXJ2 SLCO3A1 PPM1G GPX1 P4HB ARID3A CCNE1 TPD52 C19orf47 KDM6B SRSF1 OPHN1 CUEDC1 CEBPD SLC7A8 PLA2G6 MICAL2 ARHGAP27 CHMP4B BTBD19 PARVA AP2S1 IPO7 KRT8 PDLIM5 PLPP7 CDV3 AXIN2 ZNF462 KRT7 TRIML1 SMG9 PISD HDGF GUCA2A SMARCE1 ZNF366 CEBPA RAPGEF1 ZBTB5 CTIF PIM1 RBL2 PFKP DENND2D PLEC ZFTA ANXA2 PGS1 SVOPL ZFP36L1 OLR1 DENND5A SERPINF1 TRIOBP NSD3 IER5L UBXN11 RAF1 OTOGL PWWP2B WDR18 SCHIP1 CDK12 TRIP10 MTHFR VDAC2 CSRP1 INAVA CCDC125 MSL2 TRIM71 MC1R MYH9 NMNAT2 EEF1A1 FOXO6 SETD7 CRIM1 FAM13A PC PIEZO1 UBE2H NADK KIAA1586 CERCAM MVP DIP2B CMYA5 EIF4H CLDN4 CREB3L2 COBL RHPN2 ZMYND8 PMS2 THRAP3 NCOR2 RCC1 VIT SPEN DLX4 LIG3 FOXK2 ZNF217 RPEL1 IRF2BPL FCHSD2 EIF2AK3 ARK2N QPRT MTSS2 GJA5 DUSP14 DAZL PPP5C PSG1 FBXO36 SCAMP2 HSP90AA1 ANKRD11 REEP3 SLC22A11 AHNAK IGF2BP3 FSTL1 GTF2IRD1 AFAP1 PPIF CDH10 STC2 STK24 ETV6 SETD3 PTS GNAI1 TULP1 ATP2B4 KLF10 FEZ2 FNDC3B ETV4 BHLHE41 CNOT11 RAB10 MOB3A CAPN2 HMGN2 KCNK17 PRKCH LDLR CTSH SLC7A5 CUL2 SCUBE3 MGAT3 ZNF320 ACKR2 CDK7 SHANK2 MNMIP1 SP6 WWC1 TET3 F11R OSBPL3 DNMT1 ASCL2 TMED10 HSPB3 ARHGEF17 TFAP2C RPLP0 PTGES DYNC1H1 ITCH BZW2 CIPC SLC9A8 IFNGR1 HNRNPL RGS3 VCF1 DRC7 CGN SLC2A1 DENND2A PKM CDC42EP4 WBP1L MYO7A EPAS1 MACC1 MBNL2 MUC3A AKIRIN1 IRAG1 MBD3 CARM1 UPP1 CDS1 TXN2 MRPL45 SLC52A1 FASN FGD6 PKP2 PXN TMC1 ZNF311 PIP4K2A PAQR7 CENATAC XYLT1 UGP2 HSPB1 LSM14A SP1 CTNNB1 TENT5A PHLDA3 TNS3 HK1 ESYT2 SLC22A23 PGAM1 NFYC ANO6 TXNRD1 ERP27 NFE2L3 CEP20 VGLL4 SPMIP9 DUSP6 NAXD GRHL3 CLDN23 ARHGAP23 SHCBP1L PTN GNAQ MPRIP TNRC18 AEBP2 CD47 LAMA5 ANAPC7 ZNF362 TET2 UBE2L3 NRIP1 OR1M1 RASL11B AOPEP EGLN3 NHSL3 SRSF4 LRRC1 RRP7A SLC9A1 KSR1 WIPI1 PTRH2 CLPB GAB2 PFN1 ADGRL2 ZNRF3 PUM1 BCAT2 TFAP2A HERPUD2 SELENOT EPS15L1 SLC17A5 SOWAHB SYNGR1 NR2F2 ISYNA1 ERRFI1 AKR1B1 EEIG1 NPEPPS MRPL4 IRF2BP2 DAP3 ZDHHC7 VPS37C ERVFRD-1 SMYD2 PALLD SPTSSA PAK6 A4GALT IRAK2 EPB41L1 INSIG1 USP39 CDK17 PLEKHA7 TNKS2 GPR137B SH3GLB2 SMG6 FAM169A RAD23B PLXNB1 NXN TOMM6 CEMIP2 PGF ANXA11 TSEN2 RIMKLB NUAK2 MINK1 RIPK2 RASAL2 LIMK2 EDEM1 PPP1R1C SP3 TAC4 TRIM29 TMC5 ARHGAP17 RBFOX2 KLLN FES ATF1 DPRX DAO SH3BP5 MICALL2 DYNC2I2 MYO1D MYO1B CDH5 PERP CD274 SUN1 STK10 ADIPOR1 TET1 HK2 STK3 CORO1C SLC35F6 PHF20 FABP7 C10orf95 SP2 ASH2L SCARA3 ZFP36L2 TMEM14B BRD2 PLEKHG6 SIN3A DSG1 SPIDR TCF12 MSANTD3 ZNF532 HSPA1B RAC1 SH3BP4 FGD3 IER5 SUSD1 AQP7 TBX3 ZNF395 TLE6 WDR48 H2BC17 H1-0 TRAF4 MRPL33 RIN3 SFN RAB6A EGFR CSNK1A1 LDHB TEX35 UBR1 SIGLEC15 SUMO2 FZD5 PSG11 DAG1 ABCG2 RIPK4 LRRC27 MED13 SLC25A16 CRCP ZBED11 B4GALT5 MESP2 BAHD1 OR4D9 IMPA2 ZBTB8A RAB11FIP1 ZNF143 TEX14 PIGV TPM1 THSD7A PARD6B FAM50B COMMD8 COG3 ZNF808 ALDH3B2 ABCA4 ZBTB7A CYTH2 NUPR1 SAMD4A KLF5 ASAP3 SRGAP2B SREBF2 TEX10 FSCN1 CYRIA NTMT1 FAM156A SYT16 SLC2A3 DOCK9 HIP1 MEIOSIN LIPH ATXN2 FTH1 HRH1 SRGAP2 METTL21A PLXND1 FLNB LINGO1 BEX3 ARHGAP18 KRT19 WDR45 TEAD4 SEC11A BICRA ZFX CEP68 SPIRE2 LAMB1 UQCRC1 GNE CAPRIN1 ITGA3 LIPT2 MME EED CYREN PTPRF SOCS6 SSH1 OTOS MPZL1 PTGES3 PSAP C1QTNF6 SIPA1L3 DUSP16 TFCP2L1 CDC42SE2 TSPAN2 SLC43A2 RAB11FIP4 MARVELD1 ADGRF1 DGKD FOLR1 ACACA CDC42EP1 ZNF184 AP5B1 ACTN1 ARHGAP12 NUP50 CSF3R XBP1 ASAP1 GPR78 UBE2E1 BCAT1 SPTLC1 ST3GAL4 RPN1 CUX1 CYB5D2 PIK3CB SKP2 SNX8 SND1 SLC25A25 PPARD SLC6A6 LEPROT DNAJC15 IQGAP1 SLC45A4 RCOR3 GNA13 LRRFIP1 GSE1 KRT80 XAGE2 ADAMTSL4 TSPAN9 MCTS2 MMP14 UBAP2 SRGAP1 FGFR2 ST3GAL6 YAP1 YWHAG CDC42EP3 NCK2 CD9 OGDH RCOR1 CPEB4 EEF1E1 IL6 CLDN9 FIGNL2 SIK3 TRIT1 MAP3K8 RBM47 CFLAR TIPIN ITGA6 ACIN1 ADCY10 ACTC1 VASP COX20 CROCC MEAK7 BRD4 SLC38A1 MGAT4A S100A10 ZFHX3 GRB2 DUSP5 GCLC HSPBAP1 PPFIBP2 COMMD7 GDF15 SEC63 EEFSEC BMAL1 DHDDS TNFRSF21 CARHSP1 OSBPL9 GREB1L CLIC4 FHL2 PSG2 GNB1 MARK2 IFI6 HUNK CUL1 MB21D2 TMEM254 PHKB DTX4 SLC16A11 WLS XCR1 BIRC3 DLG5 RBPMS PPME1 TBC1D14 HILPDA AGFG1 SPOPL CLDN3 PPP1R21 PITPNM2 JARID2 STN1 GSK3B CDH1 MTA3 SPIN1 BTBD2 GOPC WEE1 TACC1 SNAP29 RDH13 PIP5K1C ABHD16B HAS3 BIN2 ZNF436 MAFF MLLT1 SUZ12 HERC3 TEX2 PLS1 KCNK5 OXLD1 ANK1 AP2A1 TPD52L1 GCSH YTHDF2 RASA1 ZNF860 VAV3 SERTAD2 CDO1 FANK1 CDK2 BAG3 TFPI BICD2 LGALS3 LDHD SEMA6A SMG1 MSX2 DSC1 TRIB3 RFK TRIO PIM3 SLC7A2 CRK HSPG2 L1TD1 SNX2 WDR89 COL16A1 SRPK1 SLC50A1 ADGRF3 TMEM245 TMOD3 LMNA FOS SLC7A7 CCIN AKNAD1 SIGIRR RPS6KA4 RXRA EGLN2 ATP5MF LUC7L2 GAREM1 TALDO1 CRYBG2 PPL ITGB1 TNFRSF12A SLC7A6 PRSS12 ENPEP MEOX1 INF2 LIPG HMOX1 TRERF1 ZNF385A ZNF83 PRRC2B PLEKHF1 SAE1 ADK CAMSAP2 SNX5 TTC9 DCAF5 TCF7L2 ZNF823 NUP153 SLC39A10 PLEKHA6 ACTG1 C1orf105 TTC23L ESRP1 GPR32 RIN2 NYAP1 PTPRU LHX2 UQCR10 DSTN NOCT APBB2 JADE2 FBLN1 RUNX1 ARL6IP5 NEDD9 LY6E REEP1 SIGLEC6 RILPL1 JPH2 A2ML1 MNT RAB35 PIP5K1A ABHD11 MYO6 FAM178B TEX46 RBX1 CDC34 ACTN4 MYH10 ADAT3 PLPP3 ANXA1 NXNL2 HAPLN1 ATF3 ABHD12 LRP2 ATP6V1C2 NR5A1 CYP11A1 PPM1B MBD2 HSPB8 ATP7B BEND3 CEP63 NMRAL1 LGALS7 MAN1A2 SMAD7 PALM2AKAP2 CTNNA1 BTG1 RPL5 STARD13 TMBIM1 ACOX1 LAMC1 GPX4 IFNB1 CCDC85C PTPRM TYRO3 CDC14B PPARG ZNF431 ARFGEF2 AMOTL1 BHLHA9 HDAC2 SOX13 SMARCA2 SNRPE COA7 BANP DOT1L TMEM40 IFNK PROSER1 ENTREP1 RBPJ CFAP300 H3C10 UBAC2 PDE4D MBL2 SLC30A1 SMOC2 GPBP1 MAP4K4 TSPAN15 CDC42BPA WDR1 P2RX4 ANKS1A CHRM5 CLIP1 ELF3 SINHCAF ITPRIPL2 CTNND1 CSF2RA SLC60A2 IER2 WSB1 SERPINE1 GNA12 TDRP EVL IL17D LSM12 PACSIN2 EPHA2 PSPC1 SERTAD1 CRTC3 RAB8A AP2A2 ACOD1 MCFD2 SLAIN2 GPR137 RECQL5 LMO4 SRP9 TKT MYO10 TAF1B SHISA5 SHROOM2 ZBTB7C VGLL1 TOR1AIP2 MEF2D KCMF1 NECTIN2 CTBP2 ID3 PTBP3 PPP2R3A SORT1 BCL9L ZNF611 SLC20A2 ATF4 ZNF33B CACNG4 FAM120AOS WNT7A ZNF212 MIIP CDC42EP2 ITSN1 TBC1D10A S100A11 MICALL1 CSF2RB SHTN1 PLXNA2 DYRK1A KRT18 IL1R1 AMPD3 TACC2 ERI1 ALPP CYB5B SPATA3 IQANK1 ZNF341 ERVH48-1 FBLN2 KIF3C CCBE1 SPTBN1 TRAK1 HMG20A MTMR7 CSNK1E GCM1 ZFP42 BARX2 SLC35F2 FOXN2 UBASH3B JUP SPRY4 TGFBR3 MATN2 MEMO1 GRHL1 PTBP1 FXYD4 MYOF UBE2F ZNF114 H3C2 ZNF704 TENM3 TRIML2 TMEM45B ZNF488 MTHFD1L ARID5B ENO1 SPINT2 EEA1 GATA3 DPPA3 PTPN1 MACF1 PSD4 F2RL1 AZIN1 STS DOCK1 ANKRD2 RHOD LSM3 SLC4A3 CHRNA9

Column: 41598_2024_55189_MOESM8_ESM.xlsx-ST-Closest_gene
Genes (962): TAB3 ACTN4 CACNB4 ARID5B PSAP RANBP9 SGPP1 MAN1C1 ETV4 CCRL2 YWHAG COL11A1 ARHGAP42 SLC15A3 PLEKHA4 GDF15 LAX1 AEBP2 DAP3 GRAMD2A PLEKHA6 KATNBL1 LDLRAD4 FABP7 ZNF600 RALB SCIN HAPSTR1 FBRS UBALD2 FNBP1 PSG1 CENPT PIP5K1A VAV3 LSM4 MAFK SENP8 LIMD1 EIF4A2 RAB6A ATG4C CAST RBX1 SNX6 PWWP2B ANXA6 MYH9 SESTD1 ATIC C2CD3 STARD13 SH3BP5 CPM OSCP1 APPBP2 OPHN1 CCSAP PSG11 MEAK7 EGFR GSK3B LHX2 FBLN1 ATP2B4 CEBPD MICALL1 ZNF813 PLEKHG6 RAP1B SPMIP3 ELF3 SWAP70 WDR89 TUT7 ZNF320 LGALS3BP NPEPPS GRAMD2B ACKR3 PDE4D NAV1 NFE2L1 LGALS9 RANBP6 TEAD3 NKAIN1 NT5E EXOC6B PCDH1 SIAH1 CHCT1 CECR2 SLC20A2 INO80C CSNK2A2 METRNL SLC9A1 NFE2L3 EPAS1 CFAP144 MBD3 APOBEC2 PIP5K1C GATA2 ZBTB2 GATA3 TDRP CTNND1 ST3GAL1 REEP3 DNM1L LMX1B CDC42EP1 IRF2BP2 ZNF217 IPO7 ZNF687 KYNU GOLGA5 GCM1 BCL9L SWI5 GARRE1 OTUD3 HLF CYRIA INSIG1 ANKRD33 ZNF683 CCDC97 ARL6IP5 AMOTL1 GSTA3 CYTH2 ELL NFYB CUL2 LRCH1 C10orf95 BCR ARK2C CHRNA9 SCARB1 TRIB3 NIM1K GM2A SAE1 PSG7 ERN1 SMURF1 IL22RA2 CHML RPEL1 CD200 ZNF292 ADK SP1 MTMR2 PDXK SMYD3 TNFAIP3 SCCPDH SSH3 DDC GRHL1 CA5A KRT80 MTHFD1L KRT23 CBR1 UPP1 TINAGL1 ATP6V1C2 ZDHHC1 RIN3 ABTB2 TMEM40 ZNF83 DIP2B PLS3 UBE2G1 TK2 CD47 SECISBP2L ITPRIPL2 PHLDB2 FOS PLCL2 ANXA4 MYO1E NADK PDLIM5 RICTOR SMS RAP1GAP LVRN CXCR5 KLLN SYNPO CSRNP1 BAIAP2 GUCA2A P2RY6 MYO18B LAPTM4A MSX2 TMIGD1 BRD4 SLC44A2 KISS1 PARD6B CTSB CYB5D2 MYOG SNX9 ZRANB1 KIF13A TMC1 EPHB4 SAT1 TXNRD1 ERBB2 KLF11 UBE2H PTPRJ RUNX3 MAPK9 PLXNA2 TBX3 CYYR1 PTPN1 BCAR3 FAM120A TSPAN9 AKR1B1 USH2A TALDO1 FAM13A LDLR GTF2H5 WASF2 TBC1D2B RCAN1 IWS1 EHD1 ARHGEF37 LYPLA1 MCTS2 GPR137 FTH1 SULT2B1 MAOA DYSF PYGL TFAP2C CD28 RBPJ SGK1 FOXO6 SPEF2 DAG1 ZNF385A LSS DLG5 PPP4R3A ZNF761 STAT5B PAPPA RELL1 USP43 JADE2 FKBP2 MNT ECH1 ULK1 SET GPT2 CYREN DAB2 AFAP1L1 TOP1 IRAK2 FAM107B CCDC34 CIPC SREBF2 TET1 IGSF5 FGF1 TPM4 AP2A1 ZNF169 MC1R SCGB1A1 EFHD1 ZNF648 EEIG1 DMXL1 PTTG2 BAG3 HMGN2 IQANK1 SNX27 SCOC CHST3 FLT1 KYAT1 SERP2 CAPRIN1 AZIN1 FEM1A SLC7A10 HRH1 LYVE1 IER2 PITPNA PDGFB PTK2 MPRIP RCN1 TBC1D8 TJP2 NLRP7 SPDYC PTP4A2 ZNF362 CCR1 PAK4 ZNF468 APBB2 ZNF611 CNOT12 ATXN2 PPP1CB RBM25 ENG GAB2 ZNF507 CORO7-PAM16 RASA1 CSNK1E ZNF114 H2AC20 RAB2A MELK DCP2 PSG2 HERPUD1 ATRAID TRIM55 OXLD1 NCF1 PGM2 RHOBTB1 RASAL2 GNGT1 EXPH5 RBMS1 EZR SHB CD274 TEX44 SLC7A2 ZNF554 RDX PROSER1 PRKAG2 MRPL15 FLVCR2 ST3GAL6 TAF1B EBI3 MFSD12 TEX14 INCENP GPR78 CGB5 CYP19A1 GCSH ULK4 AP2M1 CLIP2 ADAMTS6 CYTH3 MGLL PBX1 PSG5 ARNT GNA12 ZNF777 RIPK2 CIB4 RYBP CLDN4 FBXO11 ERVV-2 FER1L5 BTBD7 PPP2CA GPR32 DENND2D MYOF GLRX SH3BGRL3 TGM2 TMEM94 GRHL2 TAC4 SEC62 ZNF22 SMURF2 KRT8 PPFIA1 SLC44A3 RUNX1 IQGAP1 ZFP36L1 ENTPD1 CCNE1 PRKCZ SLC38A1 TLE2 SLC4A3 CSF2RB SLC7A8 HDGF PDLIM2 SREBF1 GADD45B HK1 CTBP2 SPATA13 BCAR1 IER5 CLIP1 NT5DC3 ACKR2 STK3 EIF4H MED15 WNK2 C16orf86 TINCR MTMR7 SLC2A1 MAN1A2 NIBAN2 ADAM19 BFSP1 NUPR1 MFSD2A LIFR STEAP4 SVEP1 RIN2 RANGRF ERRFI1 SLC44A1 XPO1 XBP1 NENF C1QTNF1 PTPRF ANKRD9 ABCB4 TRIM25 ATP11A DAD1 EIF2B2 TBC1D10A SMKR1 CDO1 PLEKHG3 AOPEP AP5B1 MTF1 PSG3 CEMIP2 PSG6 ZNF704 STK10 TYRO3 STRA6 LSM12 OGDH AMPD3 SMU1 SERTAD1 NID1 IRF2BPL CLCN6 CTSL CLRN1 FAM50B EIF1 GPR37L1 MB21D2 NRDC RIOX2 OXGR1 PRKCH DERL3 ADGRF1 HILPDA TNFAIP8 ID3 ACBD6 ZFP36L2 CBX7 CDH5 C1QTNF6 FHDC1 SORBS1 HSPBAP1 SDC4 ZNF808 ESRRG ANGPT2 FAM3C TNFRSF6B LDHD SPATA3 DENND1A ZNF750 KDM2A PRLR FCHSD2 MS4A6E SLC16A5 ALDH4A1 CASP4 CTRB2 SMAD3 NTF4 PTPRS NRBF2 ANXA11 PSD4 TMC5 YPEL2 ACOXL DNAJB1 CD9 SH2D4A PLEKHB2 SMG9 AFF1 ZC3H11A SVIL PLEKHH1 CMIP PTMA XAGE2 GATAD1 PPARD CCT8L2 GSE1 S100A11 PLXND1 GPC3 KIF2A SLC60A2 COMTD1 RFK ZFHX3 SLAIN2 DUSP6 CYSLTR2 PTPA LRRC32 LRRC1 PITPNM2 SLC6A6 ARID3A EEFSEC WEE1 ASB2 LEP MAST4 ANKRD46 IGF2BP3 VGLL3 TADA1 CROCC UBE2K ITCH HSPB8 TRIO MAGOH ZMYND8 PLPP3 TLK1 TPD52 ACTMAP RAD23B INSR BANF2 RDH13 MTUS1 NABP1 CGA SLCO2A1 RAI14 CFLAR PTPN21 TLE3 ARL4C KIAA1671 PAQR7 TGIF1 ESYT2 MTMR10 ZNF845 MBNL2 INHBA LIMK2 RREB1 SLC6A4 SERPINE1 TIPARP TFPI GDA KIF17 SLC25A25 FANK1 KIAA0232 EVA1A BMAL1 RAB31 GRAMD1B TRIM24 RWDD2B LETM2 TRIB1 NXF1 MAML3 TRMT44 ZNF366 SPATA31G1 FKBP1A CALM2 SOCS6 SDC1 TNRC18 TKT DHX30 PPM1B SACK1F TBC1D14 EEF1A1 KAZN N4BP1 PPP5C TMEM80 C1orf21 TNIP1 DPEP2 ABHD16B TNS4 PRPF18 PGCKA1 WWC1 KCTD14 CLIC4 NECTIN4 SLC10A1 MED13 PAPPA2 SLC35F6 SLC23A2 C19orf47 DAZL FGD6 PCF11 PLEKHF1 HSPA4 OPTC SNAI1 PTGFRN AKR1A1 NUDT3 TMEM117 OTOGL LIPT2 SP3 RANBP3L CBLB NSUN7 PHACTR2 DACT2 ZC2HC1C LIMS1 RPS16 SLCO4A1 N4BP3 SLC2A12 CCSER2 PISD HERC3 ZBTB40 SH3BP4 MARK2 ASPRV1 VIT ACSL4 IRF1 ZNF706 S100P RILPL1 UBAP2 CHSY1 SNAP29 PMS2 FLNB SMOC2 TSPAN14 GLDN LSM3 BCL2 GCLC ATF3 XPO6 MCFD2 PTGIS MYO18A POGLUT3 ALDH3B2 ACSBG2 AQP3 SH3GLB2 ZNF436 GAN ITSN1 PACSIN2 ZNF765 DUSP5 TM9SF3 ATP10D RNF11 PPARG RBM47 KIF4B LMNA PINK1 CPA1 KPNA6 TOR1AIP2 USP39 MAFF LRTM1 HSF5 CASTOR2 GNAI1 RABGEF1 MAGOHB ZBTB7A ASB7 CAP2 ALPP JUP ADAMTS20 ZNF117 IL1R1 TTC7B PLA1A PALM2AKAP2 PIM1 ADCY7 PKIG SIN3B RCC1 CCN6 LIPC AKIRIN1 WNT7A ANXA1 RBM3 PPCDC SUSD2 MYL12B RHOBTB3 SLC38A11 EPB41L1 FAM131A DBNDD1 GALNT2 PALS1 SRGAP2C ST3GAL4 MLPH HOPX IPPK TMEM106B TPCN1 HNRNPU SEC11A KLF4 SBNO2 ARHGAP18 DAPK1 PPP1R15B PSPC1 GTPBP4 EHD3 ZBTB38 PRSS8 METTL4 MEIOSIN DEDD2 RANGAP1 GNE SRRM1 HSD17B1 FURIN EDEM1 RAPGEF1 VPS18 RAF1 CEP68 PIM3 CFDP1 TMCO4 KLF10 PPEF2 PEF1 VSIR COPG1 EBF2 MKNK2 HSD3B1 PIK3CB MDH2 MAPK8IP3 FAM156A NCOA3 GPM6A SLTM TMBIM1 TREML2 BZW2 DCAF5 MAP3K8 SRGAP2 TIMP3 SHANK2 CCND3 AAK1 MYLIP PTPRR EGLN2 USP3 SPTSSA NFU1 SLC2A3 CDH6 MAB21L3 TCHHL1 DOCK9 MACF1 DGKZ EVA1B CDK17 FAP PRR5-ARHGAP8 RHOB LPIN2 SIK3 MICU3 TLE6 SNX5 APP FOXN2 B4GALT5 XAGE3 FOLR1 TOB2 C11orf91 RBBP6 QSOX1 ZNRF1 TRAF3 HACL2 HABP2 CSGALNACT1 SMAD7 CLIP4 C14orf132 GDPD5 EED AREG HMOX1 RECQL5 MYO9B FHOD3 TEAD1 SPIRE2 NR2F6 ADGRG6 TENT5A ARL4A SLC6A2 TBCE SQLE NFKBIA SH3TC1 CPEB4 ANKRD13A AMT EEA1 ABCA4 SMAD6 CDKL3 IL1RAP SASH1 RPS6KA5 MRPL45 TGFBR3 IMPA2 SNRPE TTC9 MPZL1 DESI2 DENND10 ABHD11 RIF1 ABCG2 DOT1L RAB11FIP5 PTCD2 INPP4A SACK1G CYB5R3 TRIM33 AK3 DUSP16 SRPK1 B3GNT5 SNX8 ACOX1 IFNK NUP153 LGALS14 TNS3 SH2D7 SETMAR HK2 HDAC5 CLDN23 BMP1 IGFL1 FDX1 VPS37B TXN2 METTL21C PARP11 UNC13D RAB11FIP1 HSPB1 ZNF707 BICRA AMD1

Column: 41598_2024_55189_MOESM8_ESM.xlsx-EVT-Closest_gene
Genes (765): HCAR2 PSG1 CSH2 CIPC PDCD1LG2 TIMP3 MYOF SH3PXD2B BRD2 FABP2 ACTN4 ID3 CROCC MPZL1 HUNK GAB2 OPA3 RBM47 INSIG1 PLIN2 DLG5 MGST3 PLXDC2 NFE2L3 CPM MSH6 SLC25A31 RAB6A PADI1 SCAMP2 ZNF777 HAPLN3 SLTM QPCT SERPINB7 RREB1 CCNB1 UBE2H HSPG2 PDE4D SLC2A1 WDR64 SPOP SLN AFF1 CAP1 TRAF3 CRYZL1 IL22RA2 EBI3 SH3BP4 YPEL2 NUAK2 LDHB LDLR IDH2 FSTL3 DCAF5 LIMA1 IL1R1 COTL1 PDK1 C1QTNF6 FAP MGAT3 PXYLP1 TTC7B PSG5 RILPL1 CLDN3 MICALL1 HIP1 CEP295NL ICA1L RWDD2B CD9 GSK3B MTSS2 PROSER1 SPATA13 CSHL1 NPHS2 RASL11B TEAD1 FBLN1 AADACL3 CBLB SPTSSA PTP4A2 TBC1D10A GLDC SLC38A11 PPP1R15B FOXN2 VAMP5 OR5H1 XBP1 BLNK SERTAD1 FAM13A CLN5 SASH1 INO80C HMOX1 VGLL4 WIPI1 GPR137 WIPF1 GRAMD2B PSG8 CWH43 FOSB TNS3 ZBED11 ZNF439 ASCL2 RELL1 RNF157 LAMA4 GAA PTPA HK1 PLK2 DEPDC7 EPAS1 ITFG1 SENP8 MAP3K8 DOT1L MYO18B CEP128 RBL2 MAML3 CDKN1C TEAD3 SHC1 MBD2 ACIN1 CITED2 PALLD VASP CORO1C HABP2 LRCH1 IQGAP1 FNDC3B ELF4 SMYD3 WDR89 GSE1 TSPAN9 AXIN1 MORF4L1 MFSD12 TMSB10 LEPROT NOS2 USP3 FGD6 NAV1 PLA2G2C CCNYL1 TLE5 PWWP2B PSG3 TAC4 PXN SLC60A2 INF2 LY6E FURIN HEBP2 CLINT1 IL1RAP FAT2 CYSLTR2 RUNX1 ANKRD2 HTRA4 ADCY10 ARNT SLC4A3 CDC42BPG ABHD12 MGLL PLAC8 SLC7A2 CDC42SE2 EEFSEC IER5 NUP153 MTMR7 DENND2A TRIM71 OSTF1 MED18 PTN LYVE1 STH PIM3 WEE1 RXRA CHRM5 SCD TCF12 STK3 GRB2 ARHGAP31 GRAMD2A RIPK2 CTNND1 C2CD3 AAK1 TARBP1 TPP2 DIO2 ABCG2 B2M LMO4 ABHD11 GUCA2A NR5A1 AFAP1L1 FLVCR2 GNAI1 TIPARP CSH1 KRT19 HRH1 PSD4 NCF4 ZNF33B XCR1 ITGA1 UBE2K LRRC8B ADGRG6 TOM1L2 PIPOX YTHDC1 PHC1 FAM156A PARVA NMNAT2 CLNK RAPGEF1 ZFP36L1 ARPC1B EHBP1 CYP11A1 ITGB1 PSAP COL11A1 FLT1 NFYB PTPN1 RHOB PRKAG2 NBPF10 TBC1D14 FOXO6 TLK1 FAM89A PTPN3 PLPP7 TBCE IGFL1 KRTCAP2 ATOSA MMP14 KRT18 FOSL2 B4GALT5 LIPT2 CDV3 TUBB6 TACC1 CHRNA9 ADAM12 PTPRF CD200 DAW1 SLC30A1 CSNK1E SCAPER GDPD4 PPFIBP2 SESTD1 ZFAND3 ABCA4 PPP1R3B KSR1 RAD23B NCOR2 ALDH3B2 TMEM156 OXGR1 GALM CUX1 PRKCZ TSEN2 CD55 ELAC2 KLHL2 GNG11 PLXND1 PSG2 ERVH48-1 DAZL MTF1 MFAP5 STARD13 L3MBTL1 CCN1 XAGE2 HTT RHOBTB2 ITCH NET1 DUT AHNAK ZDHHC5 MYO1E PROCR SEMA4B GNE WDR18 MXRA8 ATRAID TAOK3 MANBAL CSGALNACT1 MBNL2 TPD52L1 RIOX2 TCF7L2 GPR78 CDH5 PLA2G6 ANXA1 RIN2 LMNA HLA-G SOX30 TUBA1C CCRL2 SLC6A11 BHLHE41 ORC4 HACL2 MBD3 ESYT2 TFPI TLE6 SP1 MYPOP AP2A2 SLC6A2 GLI3 SP3 ZNF341 PEF1 DGKZ XYLT1 SLC20A2 CDK17 SLC10A1 GPR141 TET3 GPR32 AFAP1 ZNF552 GCN1 TNRC18 CYB5R2 TIAM1 SH3D19 ZNF808 TDRP NRIP1 VAV3 PAG1 SNX2 SLC6A4 IRF2BPL SLC23A2 PHLDB2 PTMA BFSP1 INPP4B PLTP FTMT GJA5 MAN1A2 GCM1 TFAP2C FLNB FN1 CLEC1A HPGD OTUD4 TMED10 TANC2 SLC44A1 IFNK FAM110A FGFBP1 IQANK1 KRT33A IFNB1 ASH2L NBPF8 GATA6 CREBL2 VSIR NUP155 NAGK IWS1 DIP2B FYB1 UPP1 SUV39H2 S100A11 MYO9B MNT SLC9C1 GNPNAT1 CDK7 METTL21C ATG4C CACNB4 CSF2RA NAV2 TTC23L OTUD3 GM2A PGF MAP7D1 HCAR3 NSD3 ANO3 TINCR RHOBTB3 GSTA3 ZNF331 NOTUM SYNE3 SREBF2 VPS37B TAF1B LIFR DENND1A ADAMTS20 SMARCC1 ATF3 TXN2 IER2 NPRL3 LRRC32 KIAA1328 PLEKHG6 PPARG ZNF217 SINHCAF TENT5A HERC1 SEMA4C CCNE1 GCSH CAPRIN1 DOCK5 PTK2 VANGL1 FOS CYRIA LRRC1 CMTM3 NAXD PLB1 ZNF395 ACTN1 CLIC4 RAP2B PAPPA2 PHACTR2 RANGAP1 NUPR1 MCCC2 BAG3 SLC29A1 AVEN CCR1 MTURN PXDN HSPBAP1 FCHSD2 RBX1 KCNIP2 ESRRG FKBP1A XRCC2 COX6C RALBP1 TFDP2 NIBAN2 ACSL4 SUZ12 ZBTB2 TRIT1 QSOX1 NEK6 AMPD3 GDPD3 SNX24 TYRO3 UBXN11 ARFIP1 TSPAN14 HEXIM2 URB2 MACF1 RBMS2 RPN1 MTMR2 MEIOSIN PAQR7 DPY19L2 AZIN1 OTOS PRKCH GPR150 ZBTB10 RYBP ITPRIP XPO6 PTTG2 PPARD HNRNPU IGF2BP3 SLC5A10 PGCKA1 ARHGEF2 SOX4 ZNF397 HSP90AA1 RCOR1 ZNF704 AP5B1 HS6ST1 PIK3CB UBASH3B PSG7 BIN2 EIF4H CCNG2 CD274 NABP1 SRGAP2 GNAQ ATF1 PKP2 PCBP1 BICRA ADAR OXA1L SIDT2 PLAU GATA3 CALD1 IQSEC1 TPM1 PSPC1 OR2AT4 ATIC COL4A2 STT3B ETV4 C2orf72 ZNF611 HYI CPED1 C7orf33 ALDH8A1 MOB3A MIIP DERL3 DPRX HSD3B1 MAST4 SMOC2 FSCN1 IGSF3 OSBPL9 CREB3 HINT1 PDGFB MEX3B DSEL DLX4 RASAL2 AMD1 HPCAL1 MACIR DSC1 PPM1G DHRS12 BCL9L HNRNPF RNF139 DLX6 PDLIM5 ZNF83 LIMD1 CDO1 MEAK7 JUP NXNL2 CTSL BTG1 PLCL2 BCAR3 DAG1 TGIF1 HDAC5 GTPBP2 MYLIP RAI14 ULK4 BZW2 DTX4 GNA12 APBB1IP ERP27 ZBTB38 SDC1 IRF2BP2 GRHL1 ATF7IP2 CPEB4 CHSY1 CYFIP2 ADAMTS1 MFSD2A FHL2 PTPRE NRG4 HERC3 RPS27L ZNF706 ECH1 ASCC3 SNAP29 SLC50A1 TRIO CYTH3 ACOX1 PLS3 CMAS FHOD3 MAOA USP32 SH3BP5 SLC39A10 GHSR DUSP5 CD47 MAP4K4 INPP4A PTK2B CMKLR2 ARL6IP5 ASAP3 SLC2A3 HEG1 MPRIP C1orf115 GADD45A ARRDC3 LDHD KLF6 ISM2 SLC15A3 RBFOX2 RBPMS SLC25A15 EFHC1 CDC34 SIN3B EIF2B2 TENM3 VEPH1 SH3GLB1 UGP2 FAM50B FAM120A SDK2 LGALS3 RFK ARPC5 AMOTL1 KLLN ASPSCR1 PIM1 PUM1 SKP2 ARID3A SRGAP2C DSG1 SAT1 CNOT11 MAPKBP1 GEMIN6 H2AC20 ZNF398 NIM1K IL17D ITIH5 CSF2RB GDF15 ADAM19 BAIAP2L1 DNAJC15 SCOC GSDME MRTFA SERPINE1 EEF1A1 CHMP1B AKIRIN1 ITGB8 JARID2 RBM25 LRRFIP1 PSG11 GOLPH3 GRPEL2 CFLAR SCARA3 CYREN SCAF4 ACKR2 ARID5B SOWAHC FBXW4 ATP7B CREB3L2 NSUN7 NEK7 FSTL1 RUSC2 SMAD3 SRSF1 SECISBP2L F11R COL21A1 SMURF1 NECTIN4 SLCO4A1 LMTK3 APH1B FHDC1 CEBPA TMEM41B GATAD2A TOB2
